Paper: PMC5940219
Source: Rummagene, which extracts columns of genes from supplementary tables. Genes are given as human symbols even where the study used another organism, and not in the table's order.

Column: pone.0196939.s022.docx-0-gene
Caption: found strong connections of at least 15 of these genes to known cancer genes (**S2 Table**)  The genes carrying novel mutations of rDriver prediction in 8 cancer types, and their function annotation from literatures.(DOCX)  Click here for additional data file
Genes (14): TSHZ2, STK39, SON, RHEB, C6, PBX2, ST14, ARHGAP5, SERPINB13, CDH6, VLDLR, DHX9, CNKSR1, PPP1R3A

Column: pone.0196939.s004.xlsx-CGC-CancerConsensusGene
Caption: in the cancer gene census (CGC) [25, 26] and were mutated in our set (**S4 Dataset**)  The benchmark set of cancer driver genes and driver mutations for ROC analysis including 76 highly possible driver genes from CGC, 125 genes from Volgestein et al. 2013, and 877 driver mutations from Martelotto, Ng et al. 2014.(XLSX)  Click here for additional data file
Genes (75): MET, EGFR, FGFR3, BAP1, ALK, IDH1, WAS, MYD88, EP300, CREBBP, CDK12, AKT1, ARID2, IDH2, ERCC2, CDKN2A, PRDM1, PIK3CA, KMT2C, TENT5C, BCOR, NF1, CDK4, PPP2R1A, TNFRSF14, NOTCH1, PTPN11, SF3B1, PHF6, RB1, CARD11, KDM5C, ARID1A, ERBB2, U2AF1, ATM, NFE2L2, WT1, TP53, CTNNB1, KIT, CD79B, FBXW7, MED12, HRAS, APC, TET2, CEBPA, TSC1, MAP2K4, PTEN, BRCA1, GATA2, SETD2, PIK3R1, MSH6, XPO1, IL7R, VHL, DNMT3A, KRAS, SMARCA4, PBRM1, SMARCB1, NPM1, ASXL1, GATA3, CDH1, NRAS, KDM6A, FLT3, FGFR2, STK11, EZH2, BRAF

Column: pone.0196939.s004.xlsx-Volgestein-CancerDriverGenes_volgestein
Genes (124): JAK1, SMAD4, U2AF1, MSH6, DNMT1, GATA2, ABL1, FBXW7, STAG2, PTEN, VHL, CASP8, PRDM1, CDKN2A, ERBB2, NPM1, KRAS, SOCS1, RUNX1, EZH2, APC, CARD11, GNAS, CEBPA, MEN1, NFE2L2, EGFR, MED12, AR, MPL, HNF1A, RET, CSF1R, SMAD2, KDM5C, SPOP, TRAF7, MYD88, BAP1, BCL2, B2M, RNF43, NOTCH2, JAK3, AXIN1, H3C2, TP53, PBRM1, CTNNB1, SOX9, PPP2R1A, MAP3K1, SETBP1, H3-3A, SMO, SF3B1, ALK, ASXL1, FOXL2, DAXX, BCOR, NCOR1, TSC1, PIK3R1, AMER1, MSH2, ACVR1B, WT1, ATRX, NRAS, DNMT3A, ARID1A, KIT, IDH2, ARID1B, SMARCA4, HRAS, CDC73, ARID2, GATA3, STK11, CDH1, JAK2, EP300, AKT1, NOTCH1, BRCA2, PTCH1, CRLF2, IDH1, BRCA1, NF2, SRSF2, KLF4, SETD2, SMARCB1, TNFAIP3, PHF6, CBL, PIK3CA, CYLD, KMT2C, GNA11, CREBBP, FGFR2, BRAF, PDGFRA, MET, FGFR3, ATM, NF1, MAP2K1, TSHR, FLT3, PAX5, GATA1, KDM6A, GNAQ, MLH1, RB1, PTPN11, FUBP1, CIC, TET2
